Source: Rummagene, which extracts columns of genes from supplementary tables. Genes are given as human symbols even where the study used another organism, and not in the table's order.

Genes (41): RPL10 RPL10A RPL11 RPL12 RPL13 RPL13A RPL14 RPL15 RPL17 RPL18 RPL18A RPL19 RPL21 RPL22 RPL23 RPL23A RPL24 RPL26 RPL27 RPL27A RPL28 RPL29 RPL3 RPL30 RPL31 RPL32 RPL34 RPL35 RPL35A RPL36 RPL37 RPL37A RPL38 RPL39 RPL4 RPL5 RPL6 RPL7 RPL7A RPL8 RPL9
Column: mmc4.xlsx-Supplementary_Table_3-Unnamed_1

Paper: PMC11156624
